Paper: PMC12582314 (part 2 of 2)
Gene lists read by software from the paper's tables and supplementary files (Rummagene). Names were converted to human gene symbols, whatever the organism studied; row order is not kept.

Column: pnas.2516922122.sd06.xlsx-Dataset_S6-Unnamed_0
Genes (1304): AAMDC ABCA1 ABCA7 ABHD17A ABI1 ABL1 ABLIM3 ABTB1 ACADVL ACER3 ACKR3 ACOT11 ACOT9 ACTB ACTG2 ACTR1B ACYP1 ADAM8 ADAMTS9 ADAP1 ADCK2 ADCY7 ADD1 ADGRE5 ADM AFAP1 AFDN AFF3 AGO4 AGPAT4 AGRN AHDC1 AIDA AK4 AKAP12 AKT3 ALDH1L2 ALDOA ALDOC ALG9 ALKBH5 ALPG ALPP ALS2CL AMOTL2 AMPD3 ANGPTL4 ANKLE2 ANKRD11 ANKRD27 ANKRD37 ANKZF1 ANLN ANO6 ANXA2 AP1M1 AP2S1 APAF1 APBA3 APOLD1 ARF1 ARF5 ARF6 ARHGAP33 ARHGAP35 ARHGAP4 ARHGAP45 ARHGEF1 ARHGEF10 ARHGEF16 ARHGEF37 ARHGEF4 ARHGEF40 ARID3A ARID3B ARL4C ARL6IP4 ARL6IP6 ARLN ARMC5 ARNT ARNT2 ARPC2 ARPC5 ARRDC3 ARSA ARTN ASAP2 ASPHD1 ATF3 ATG13 ATG16L2 ATL1 ATOSB ATP11A ATP13A1 ATP13A2 ATP1B1 ATP2A2 ATP6V0B ATP6V0C ATP8B3 AUH AZI2 B3GALT5 B3GLCT B3GNT2 B3GNT9 B4GALT2 B4GALT5 B4GALT7 BACH1 BAG6 BAIAP3 BAZ2A BCAR1 BCAT1 BCKDHA BCOR BHLHE40 BHLHE41 BIRC2 BIRC3 BMERB1 BMPR2 BNIP3L BPNT2 BSG BTBD10 BTG1 BTN2A1 BTN2A2 C14orf132 C1QL1 C1QL4 C1QTNF1 C2CD4C C2orf92 C8orf58 C8orf82 CA12 CA9 CABLES2 CACNB1 CACNB3 CALHM3 CALR CANT1 CAP1 CAPNS1 CARD10 CARHSP1 CAV1 CAV2 CAVIN1 CBS CCDC107 CCDC24 CCDC85C CCDC92 CCDC9B CCM2 CCN1 CCNG2 CCP110 CD109 CD151 CD320 CD59 CD83 CD99 CDC34 CDC42 CDC42EP2 CDC42SE1 CDCA2 CDCP1 CDK16 CDK19 CDK2 CDK2AP2 CDKL5 CDKN2C CDKN2D CEBPB CELSR1 CEMIP CENPT CEP250 CEP89 CERCAM CERK CERS5 CERT1 CFAP410 CFL1 CHD1L CHD2 CHMP1A CHSY1 CHTF8 CIB1 CITED2 CLCN7 CLEC3B CLIC1 CLIP3 CLK1 CLSTN1 CMIP CMTM3 CMTM6 CNIH2 CNN2 CNOT12 CNOT8 CNP CNPPD1 CNRIP1 COL15A1 COL18A1 COL1A1 COL27A1 COL5A1 COL5A3 COL6A1 COL6A2 COL6A3 COL7A1 COLGALT1 COPA COPB1 CORO1A CORO7 CPE CPLX3 CRABP2 CRAMP1 CREB3 CREB3L1 CRELD2 CRKL CROCC CRTC2 CSF1R CSNK1A1 CSNK1G2 CSRNP1 CSRP2 CST6 CTBP2 CTDSP1 CTNNA1 CTNNBIP1 CTSD CTTNBP2NL CUL7 CXCL8 CXCR4 CXXC5 CYB5R3 CYFIP1 CYP11A1 CYTH1 CYTH2 CYTH4 DALRD3 DAPK3 DARS1 DAXX DBH DBNDD1 DCTN1 DDAH1 DDAH2 DDIT4 DEGS1 DENND11 DENND2A DEPP1 DERL1 DGCR2 DGKQ DGUOK DHX40 DIAPH3 DIP2A DIPK2A DISP2 DLL1 DMBX1 DMTF1 DMWD DNAAF9 DNAJB11 DNAJB6 DNAJC3 DNM2 DNMBP DNTTIP1 DOCK5 DOCK7 DOT1L DPYSL2 DUSP1 DUSP18 DUSP5 DUSP6 DYNC2I1 DYNLRB1 DYNLT1 DYNLT3 DYRK1B EBP ECE1 EDEM1 EDN2 EEF1D EEF2 EEF2K EEFSEC EFEMP2 EFHC1 EFHD2 EFNA1 EFNB2 EFNB3 EGFR EGLN1 EGLN3 EGR1 EGR2 EHD2 EHD4 EIF1 EIF1AD EIF2B2 ELL2 EMC10 EMILIN2 EMP2 ENDOV ENO2 ENTPD7 EPAS1 EPOR EPS8L1 ERGIC1 ERO1A ERP44 ERRFI1 ESYT1 ETS1 ETS2 EVA1B EXT2 F11R F2RL1 F3 F8A1 FAAP20 FAM107B FAM114A1 FAM13A FAM177A1 FAM193B FAM20C FAM219A FAM234A FAM241A FAM89B FAT4 FBRS FBXL2 FBXL3 FBXO28 FBXO8 FBXW9 FCHSD1 FER FEZ2 FGD5 FGF11 FGFR1 FGFRL1 FKBP8 FKBP9 FLII FLNB FLOT1 FMNL3 FN1 FN3KRP FNBP1 FNDC3B FOSL1 FOSL2 FOXC2 FOXP1 FOXP4 FPR3 FRAS1 FRMD4A FRY FSTL3 FTSJ1 FZR1 GABBR1 GABRE GADD45B GAL3ST1 GALNT2 GANAB GAPDH GATA3 GBE1 GDE1 GDI1 GIPC1 GLIPR1 GLUL GM2A GMIP GNA11 GNA15 GNAI2 GNAI3 GNAS GNB1 GNB2 GNG2 GNG4 GOLGA7B GOLGA8A GOLGB1 GOLPH3 GPER1 GPR161 GPR176 GPR37 GPR68 GPRC5A GRAMD2B GRAP GRIN2D GRK6 GRM1 GRN GSE1 GTF3C1 GTPBP2 GTSE1 GUSB GXYLT2 GYPC H1-0 H2AC25 HACL2 HBEGF HBP1 HCN2 HDAC4 HDAC6 HECTD3 HERPUD1 HERPUD2 HES1 HES4 HGS HGSNAT HIC1 HIC2 HILPDA HIPK3 HJURP HK2 HMG20B HMGA2 HNRNPK HOXD10 HOXD11 HPCAL1 HRAS HRH1 HSF4 HSP90B1 HSPA5 HYAL3 HYOU1 IAH1 ICAM1 ICAM5 ID2 IER5L IFFO1 IFFO2 IFITM10 IFNGR2 IFT140 IFT172 IFT70A IGFBP3 IGFBP5 IKBIP IKZF4 IL17RA IL17RD IL1R1 IL1RAP IL21R IL4I1 IL4R ILK IMP3 IMPDH1 INHBA INHBB INPP5E INSIG1 INSIG2 INSYN2B INTS1 IPMK IPO13 IQGAP1 IQGAP3 IQSEC1 IRAK2 IRF1 IRF2BP2 IRF7 IRF9 IRS2 ITGA11 ITGA3 ITGA5 ITGAV ITGB4 ITGB5 ITM2B ITM2C ITPR1 ITPR2 ITPRIP IZUMO4 JADE1 JMJD6 JUN JUNB KCMF1 KCNAB3 KCNMA1 KCNT2 KCTD10 KCTD11 KCTD12 KCTD9 KDM2B KDM3A KDM4A KDM4B KDM5A KDM5C KHNYN KIAA1191 KIAA2013 KIF5A KIF5C KIFBP KIFC2 KISS1R KLF10 KLF2 KLF5 KLF6 KLF7 KLHL17 KMT2E KREMEN1 KRT15 KRT17 KRT3 KRT5 KRT7 KRT8 LAMB2 LAMB3 LATS2 LCA5 LCAT LCP1 LDHA LDLRAP1 LENG8 LGALS1 LGALS3 LIMCH1 LIMD1 LIMD2 LIMS1 LIN37 LMAN1 LMAN2 LMBR1L LMF2 LOX LOXL2 LPCAT1 LPCAT2 LRCH4 LRIG1 LRP1 LRP10 LRRC15 LRRC42 LRRC75A LRRFIP1 LTBP3 LY6K LZTFL1 MAEA MAF1 MAFB MAFF MAFK MAGEB2 MAGED2 MAN1B1 MANF MAP1LC3A MAP1S MAP2K1 MAP3K11 MAP3K14 MAP3K6 MAP4 MAP7D2 MAPK1 MAPK8IP3 MAPKBP1 MARCKS MARK4 MATCAP1 MATN2 MB21D2 MBD6 MBOAT7 MCF2L MCL1 MCOLN1 MCRIP1 MDGA2 MDK MED15 MED16 MED25 MED29 MEF2A MEF2D MEGF6 MEGF8 METRNL METTL26 MEX3D MFNG MGAT1 MGAT5 MICAL1 MICAL2 MICALL2 MIDEAS MKNK2 MKRN1 MLPH MNT MOB3A MOSPD3 MOV10 MPI MRPS6 MT1X MT2A MTFP1 MTMR11 MTR MTSS2 MUC1 MUS81 MXD4 MXI1 MXRA7 MYADM MYCL MYDGF MYH9 MYL12A MYL12B MYL6 MYL6B MYO1C MYO1E MYO7B MYOF MYORG N4BP3 NAB2 NADSYN1 NARF NAT10 NAV1 NBPF3 NBR1 NCK2 NCKIPSD NCLN NCOR2 NDEL1 NDNF NDRG1 NDST1 NDST2 NDUFA13 NECAP2 NECTIN1 NECTIN2 NEDD4 NEK6 NENF NFE2L1 NFIL3 NFKB1 NFKB2 NFKBIA NFKBIE NGF NGLY1 NIPAL1 NLGN2 NOG NOL3 NOMO1 NOMO2 NOMO3 NOP53 NOX5 NPTN NR2F2 NR3C1 NR4A2 NRAS NRBP2 NRN1 NTAN1 NUCB1 NUMB NXPH4 OAZ1 OBSCN OBSL1 ODF2 OGA OGT OLFML2A OPTN OS9 OSBPL10 OSBPL2 OSBPL5 OSMR OTUD5 P3H1 P4HA1 P4HA2 P4HB PABPC1L PADI1 PAG1 PAK1 PAM PANX1 PAQR4 PBXIP1 PCBP3 PCIF1 PDCD6 PDCD6IP PDE2A PDGFB PDGFC PDGFRB PDIA3 PDIA4 PDIA6 PDK1 PDLIM2 PDLIM4 PEA15 PEDS1 PERM1 PFKFB3 PFKFB4 PFKL PFKP PFN1 PGAM1 PGAM4 PGF PGK1 PGM2L1 PGM3 PGRMC2 PICALM PIEZO1 PIGG PIH1D1 PITPNM2 PKM PLA2G15 PLAAT3 PLAC8 PLAGL1 PLAUR PLD2 PLEKHA1 PLEKHA2 PLEKHG2 PLEKHG4B PLEKHG5 PLEKHN1 PLIN2 PLIN3 PLOD3 PLP2 PLXNA1 PLXNA2 PLXNA3 PLXNB3 PMEPA1 PMP22 PNKP PNMA1 PNPLA2 PNPLA6 PNPLA8 PNRC1 PODXL POFUT2 POFUT4 POLG POLM POLRMT POPDC1 PORCN PPARD PPFIA4 PPIC PPP1CA PPP1R12C PPP1R13L PPP1R15A PPP1R18 PPP1R35 PPP1R3B PPP1R3C PPP2R1A PPP3CC PRAG1 PRCP PRDM1 PRICKLE2 PRKACA PRKAG2 PRKAR1A PRKCA PRKCD PRKCSH PRMT2 PROSER2 PRRG4 PSENEN PSMD2 PTBP1 PTBP3 PTDSS1 PTGER1 PTGS2 PTMS PTPN12 PTPN18 PTPN9 PTPRA PTPRB PTPRF PTPRN2 PTPRU PXN PYGL R3HDM4 RAB11B RAB13 RAB1B RAB32 RAB40C RAB5B RAB6A RABGEF1 RAC1 RALY RARA RASA3 RASA4 RASSF1 RASSF4 RASSF7 RAVER1 RBCK1 RECQL5 REEP2 RELA RELB RELT REV3L RFLNB RFX1 RGL2 RHBDF1 RHBDF2 RHOA RHOB RHOU RIC8A RIPK4 RNF145 RNF168 RNF19A ROR2 RPL13 RPL28 RPL36 RPN1 RPN2 RPS15 RPS21 RPTOR RRAGA RRAS RSRP1 RSU1 RTL1 RTL8C RTN4RL2 RUFY2 RUNX1 RUSC1 RWDD2A RXRA RXRB S100A10 S100A11 S100A3 SACK1G SAMD9 SAMD9L SAP30 SAP30BP SARDH SAV1 SBDS SBNO2 SCAMP2 SCARB1 SCG2 SCUBE1 SDCBP SDF2L1 SDF4 SDHA SEC14L1 SEC14L2 SEC24A SEC24D SEC61G SEL1L SELENOS SELENOW SEMA4B SEMA4F SEMA5B SEMA7A SERINC1 SERINC3 SERPINA1 SERPINB6 SERPINB8 SERPINE1 SERTAD1 SERTAD2 SETBP1 SEZ6L2 SFI1 SFXN3 SGCB SH2B2 SH2B3 SH3BGRL3 SH3BP2 SH3BP4 SH3BP5 SH3BP5L SH3GL1 SH3GLB1 SH3PXD2A SH3PXD2B SHB SHISAL1 SIK1 SIN3A SLC11A1 SLC12A4 SLC15A4 SLC1A1 SLC25A37 SLC25A4 SLC25A51 SLC26A6 SLC29A4 SLC2A1 SLC2A14 SLC2A3 SLC2A6 SLC35A2 SLC38A10 SLC38A5 SLC39A13 SLC3A2 SLC43A3 SLC44A1 SLC45A1 SLC5A10 SLC5A3 SLC67A2 SLC6A6 SLC6A8 SLC6A9 SLC75A1 SLC7A1 SLC7A5 SLC8B1 SLC9D1 SLCO4A1 SMAD3 SMAD7 SMAGP SMG6 SMIM3 SMS SMTN SNX33 SOCS2 SORBS3 SOX18 SOX9 SP2 SP3 SP9 SPACA6 SPAG4 SPATA2L SPEN SPG7 SPHK1 SPN SPNS2 SPRYD3 SPSB3 SPTBN5 SPTLC2 SRF SRSF9 SSC5D SSH3 ST3GAL3 ST6GALNAC6 STAT2 STAT3 STC1 STEAP3 STK10 STK11 STK25 STK40 STS STX2 STX5 SUMF2 SUN1 SUN2 SURF4 SUSD1 SWAP70 SYDE1 SYNGR3 SYNJ2 SYT1 SYT8 SYTL3 TADA3 TAF1C TAP1 TAPBP TBC1D22A TBC1D3B TBC1D8 TBCB TBX3 TBXA2R TCAF1 TCAF2 TCEAL9 TCF3 TCP11L1 TCTN2 TEAD1 TEK TENM2 TENM3 TENT5A TESK2 TET3 TFE3 TGFA TGFB1 TGFB1I1 TGFBI TGFBR1 TGFBR2 TGIF2 TGOLN2 THBD THBS2 TICAM1 TIFA TIMP1 TIMP3 TJAP1 TK1 TLE3 TLE5 TLN1 TLN2 TLNRD1 TM9SF1 TMED9 TMEM102 TMEM132A TMEM158 TMEM165 TMEM204 TMEM219 TMEM248 TMEM259 TMEM44 TMEM45A TMEM50A TMEM54 TMEM59 TMEM87B TMF1 TMSB10 TMUB2 TNFAIP1 TNFAIP3 TNFAIP8 TNFRSF11A TNFRSF19 TNIP1 TNIP2 TNNI2 TNNT1 TNS1 TOR4A TP53I13 TP73 TPBG TPI1 TPM1 TPM3 TPRG1L TPSB2 TPSD1 TPST2 TRADD TRAF1 TRAM2 TRANK1 TRAPPC1 TRIB2 TRIM11 TRIM17 TRIM21 TRIM29 TRIM56 TRIML2 TRIO TRIOBP TRIP4 TRNAU1AP TSC22D1 TSC22D4 TSPYL2 TTYH3 TUBB2A TUBB2B TUBB3 TUBB6 TUBGCP2 TUBGCP5 TUBGCP6 TULP3 TWSG1 TXNDC15 TYK2 UACA UAP1 UBA1 UBA6 UBALD1 UBALD2 UBC UBE2C UBE2O UBE2Z UBR5 UBXN6 UCN2 UGCG UGP2 ULK1 ULK3 UNC119B UNC45A UNK USP11 USP12 USP3 USP35 UVSSA VAMP3 VASP VAV2 VCL VEGFA VKORC1 VLDLR VPS51 VSTM4 WASF2 WDR1 WDR13 WDR44 WDR47 WDR54 WDR83OS WDTC1 WHR1 WIPF2 WIPI1 WNT10A WSB1 WWC2 XAB2 XBP1 YIPF3 YPEL1 YPEL5 YY1AP1 ZBTB1 ZBTB17 ZC3H12A ZC3H4 ZC3H6 ZDHHC12 ZEB2 ZER1 ZFP36 ZFYVE1 ZFYVE28 ZHX2 ZNF175 ZNF185 ZNF217 ZNF268 ZNF395 ZNF423 ZNF436 ZNF592 ZNF607 ZNF608 ZNF653 ZNF687 ZNF841 ZP1 ZSWIM4 ZYX

Column: pnas.2516922122.sd07.xlsx-Dataset_S7-Unnamed_0
Genes (997): AATF ABCB6 ABCC1 ABCC2 ABCD3 ABCE1 ABHD2 ABHD4 ABTB2 ACACA ACOT2 ACSL3 ACTR3B ADAM17 ADCY3 ADGRB2 ADGRG1 ADGRL1 ADH5 ADI1 ADSL ADSS2 AEN AFG2A AFG3L2 AGAP3 AGPS AHCYL1 AHRR AHSA1 AIFM1 AIFM2 AIMP2 AIRIM AJUBA AK2 AKAP1 AKAP11 AKAP13 AKR1B1 AKR1B10 AKR1B15 ALAS1 ALDH1B1 ALDH3A2 ALDH3B1 ALDH5A1 ALKBH4 ALPK2 AMBP AMER1 ANAPC1 ANAPC13 ANK3 ANKRD1 ANKRD10 ANKRD28 ANKRD29 ANP32B AP5B1 APBB2 AR AREL1 ARHGAP12 ARHGAP17 ARHGAP18 ARHGAP26 ARHGAP5 ARHGEF9 ARIH2 ARMC6 ARMCX1 ARSJ ARV1 ASF1A ASPH ASPSCR1 ATL2 ATOH8 ATP10D ATP2B1 ATP6V1A ATP8B1 ATP8B2 ATR AURKAIP1 AVL9 B3GALNT2 BAG1 BAG2 BAZ1A BCCIP BCLAF1 BCR BDH1 BDNF BEND3 BEND6 BET1L BEX1 BFSP1 BIN1 BLTP3A BNIP3 BOD1 BRIX1 BYSL C1QBP C8orf33 CACYBP CAMKK1 CAPRIN1 CASTOR2 CBX2 CBX3 CBX6 CCDC137 CCDC77 CCL2 CCT3 CCT5 CCT8 CD22 CDC25A CDCA7 CDCA7L CDK15 CDK4 CDO1 CDV3 CDYL CEBPA CEBPG CEBPZ CENPB CEP20 CFAP251 CFAP97 CFL2 CHAC2 CHAMP1 CHCHD10 CHCHD3 CHCHD4 CHORDC1 CIAO1 CIAO2A CIAPIN1 CISD1 CISD3 CISH CLCF1 CLEC2D CLINT1 CLIP1 CLMB CLMN CLU CLUH CMBL CNBP CNDP2 CNTNAP3 COA6 COA7 COASY COG2 COPS2 COX15 CPPED1 CPSF2 CPT1A CREB3L3 CREB5 CSF1 CSTF3 CTAG2 CTIF CTSC CTU2 CUL4B CUTC CYB561 CYCS CYP1B1 CYP24A1 CYP4F11 CYREN DAGLB DCAF13 DCAF17 DCBLD1 DCBLD2 DDR2 DDX10 DDX18 DDX19A DDX21 DDX27 DDX3X DDX47 DDX56 DENND5B DESI1 DFFA DGKG DHRS13 DHX33 DHX37 DHX9 DIMT1 DIRAS1 DIS3L DKC1 DLAT DLD DNAJA1 DNAJA2 DNAJA3 DNAJB4 DNAJC11 DNAJC2 DNAJC21 DNAJC6 DNTTIP2 DOCK10 DOCK3 DPM1 DPYSL3 DST DSTYK DTWD2 DTX2 DUSP4 DVL1 DYNLL2 EARS2 ECI2 EEF1A2 EEF2KMT EEIG1 EFEMP1 EGF EHMT2 EIF2B1 EIF3I EIF3J EIF4E EIF5 ELMOD1 ELOA ELOVL5 EML4 EMP1 ENAH ENC1 ENOPH1 ENPP2 ENTPD1 EPB41L2 EPHB2 EPS8 ERH ERLIN2 ESF1 ESRRA ETF1 EVI2B EXOSC2 EXOSC3 EXOSC4 EXOSC7 EYA4 F2RL2 FABP5 FADS1 FAM110D FAM168B FAM217B FARSA FARSB FASN FASTKD2 FBXO30 FBXO32 FBXO45 FECH FERMT1 FEZ1 FGF2 FH FHAD1 FHOD1 FKBP4 FKBP5 FLAD1 FOXF1 FOXK1 FOXRED2 FTH1 FTL FZD2 G6PD GADD45A GAMT GART GATAD2A GCLM GCNT1 GCNT3 GEM GEMIN5 GEMIN6 GFM1 GGA2 GGT1 GGTLC2 GHITM GLA GLI2 GLRB GLRX3 GLS GNAI1 GNL3 GNPDA1 GNPNAT1 GOPC GOT1 GOT2 GPAT3 GPATCH4 GPC1 GPN1 GRAMD1B GREB1 GRHPR GRWD1 GSR GSTM4 GTF2F2 GTF2H2 GTF2H3 GTF2IRD1 GTF3A GTF3C3 GTF3C6 GTPBP4 GTPBP6 GYG1 GYG2 H2AC6 H2BC21 HAGHL HCCS HEATR1 HEATR3 HECTD1 HECW1 HGH1 HIF1A HIP1 HIPK2 HMGA1 HMOX1 HNRNPF HOMER3 HOXC10 HSD17B6 HSF2 HSP90AA1 HSP90AB1 HSPA1A HSPA1B HSPA8 HSPA9 HSPD1 HSPE1 HSPH1 HTR1D IARS1 IDE IDH1 IDH3A IFIT1 IFRD1 IFRD2 IGF2BP3 IGFN1 IKBKG IL15RA IL20RB IL31RA ILF2 IMP4 INPP1 INTS7 IRF2BP1 IRF2BPL ISCU ITPRIPL2 IVD IVNS1ABP JAKMIP3 JDP2 KANK2 KAZN KCNJ15 KCNN4 KEAP1 KIAA0232 KIAA1217 KIAA1549 KIF13A KIF21A KIF21B KITLG KLHDC8B KLHL8 KNOP1 KPNA6 KRT80 KYNU LAMA3 LAMB1 LARP1 LARP4 LAS1L LASP1 LBR LDHB LDLR LEPROTL1 LETM1 LIMA1 LIMK1 LIPG LLPH LONP1 LONRF3 LPIN1 LRATD2 LRIG3 LRP12 LRP8 LRPPRC LRRC20 LRRC58 LRRC8D LSG1 LSM10 LSM12 LSM2 LSS LTV1 LUZP1 LYAR LYN LYRM2 LYRM7 LYST MACF1 MAFG MAGEA3 MAGEA6 MAK16 MAMLD1 MANEAL MAP1B MAP2 MAP2K3 MAP2K6 MAP3K20 MAPK12 MAPK6 MAPK9 MAPKAPK3 MARS2 MAT2A MATR3 MBNL1 MCFD2 MCM2 MCM3 MCM3AP MCRIP2 MDM2 ME1 ME2 MECOM MET METAP1D METTL1 METTL13 METTL16 METTL21A MEX3A MGST1 MIEF1 MITF MLH1 MLST8 MMP3 MPHOSPH10 MPV17L2 MRM1 MRPL12 MRPL15 MRPL17 MRPL19 MRPL20 MRPL21 MRPL3 MRPL30 MRPL34 MRPL35 MRPL42 MRPL58 MRPS10 MRPS12 MRPS15 MRPS16 MRPS23 MRPS26 MRPS28 MRRF MRTO4 MS4A4A MSI2 MSX1 MSX2 MTCH2 MTCL2 MTERF3 MTHFD1 MTIF2 MTLN MYBBP1A NAA15 NAA16 NAA25 NAA50 NACC2 NAE1 NAMPT NAPEPLD NARS1 NARS2 NBEAL2 NBN NBPF1 NDC1 NDUFAF4 NDUFAF5 NDUFAF6 NEIL3 NEXN NFASC NFE2L2 NGDN NHERF1 NIFK NINJ1 NKIRAS1 NLE1 NLN NLRP2 NME4 NNT NOC3L NOL10 NOL11 NOL6 NOL8 NOL9 NOLC1 NOM1 NOP14 NOP16 NOP2 NOP56 NOP58 NPC1 NPM1 NQO1 NQO2 NR0B1 NR1D2 NRG1 NRG2 NRP1 NSMAF NSUN5 NT5DC1 NTHL1 NTPCR NUCLEOLIN NUDT16 NUFIP1 NUFIP2 NXPE3 ODC1 OGDHL OPA1 ORAI2 ORC5 OSBPL11 OSER1 OSGIN1 OTOGL OXA1L OXLD1 OXNAD1 P2RY6 PA2G4 PAK1IP1 PALLD PALS1 PARD3 PATZ1 PCYT2 PDCD11 PDE12 PDIK1L PDP1 PDP2 PEG10 PFDN2 PFDN4 PFN2 PGAM5 PGD PGPEP1 PHACTR2 PHACTR4 PHB2 PHF19 PHKA1 PHLDA2 PIGM PIGW PIK3R3 PIM1 PIR PITHD1 PKP3 PLCB4 PLD1 PLD6 PLEC PLEKHA6 PLEKHB2 PLEKHF1 PLEKHG4 PLK2 PLPP2 PM20D2 PMAIP1 PNMA8A PNN PNO1 PNPLA3 PNPO PNPT1 POLDIP2 POLR1A POLR1B POLR1E POLR1F POLR2K POLR3E POLR3H POLR3K POPDC3 PPA1 PPARGC1B PPAT PPIF PPM1B PPM1G PPM1K PPP1CC PPP2R2C PRDM11 PRDX1 PRDX6 PREX1 PRICKLE1 PRKAR2B PRMT3 PRNP PROCR PRPF19 PRUNE2 PSAT1 PSEN2 PSMA3 PSMA5 PSMD11 PSME3 PSME4 PSMG1 PTCH1 PTGES3 PTGR1 PTPRJ PTPRK PUM3 PUS7 PWWP2B PYCR1 QRSL1 QSOX2 RAB11FIP1 RAB29 RAB31 RAB3D RAB3IL1 RABEP1 RAE1 RAN RANBP1 RAP1GAP2 RARS1 RBM14 RBM25 RBM47 RCBTB1 RCC1 RDH10 RDH11 RDX REPIN1 REV1 RHOBTB3 RIMOC1 RIN1 RIOK1 RIOX2 RNASEH1 RNF114 RNF157 RNF20 RNF216 ROS1 RPAP3 RPF2 RPP25 RPP40 RPRD1A RPS6KA1 RRP15 RRP1B RRP9 RRS1 RSAD1 SAMM50 SART3 SBNO1 SCARA3 SCD SCMH1 SCML2 SCN4B SCOC SDAD1 SDC1 SDHAF1 SEC23IP SELENOI SERBP1 SERPINB1 SERTAD4 SETD7 SETMAR SFXN2 SFXN4 SFXN5 SGSH SH3D19 SH3KBP1 SH3RF2 SH3TC1 SHLD2 SHROOM2 SIGMAR1 SKIC8 SLAMF7 SLC12A8 SLC16A14 SLC16A7 SLC18B1 SLC25A10 SLC25A12 SLC25A15 SLC25A22 SLC25A30 SLC25A32 SLC25A33 SLC25A38 SLC29A1 SLC29A3 SLC30A1 SLC35F3 SLC37A1 SLC38A2 SLC48A1 SLC4A7 SLC66A1 SLC7A11 SLC7A2 SMIM10 SMIM29 SNAPC1 SNPH SNX19 SNX2 SNX27 SOX12 SPANXB1 SPATA13 SPATS2 SPECC1 SPIN1 SPP1 SPR SPRED2 SPTBN2 SQSTM1 SREBF1 SRGAP1 SRGN SRP72 SRPRB SRRM1 SRSF1 SRSF7 SRSF8 SRXN1 SSB SSX2IP STARD7 STARD8 STEAP1B STING1 STIP1 SUB1 SULT1A1 SULT1A2 SUPV3L1 SURF6 SYBU SYNM SYT13 SYTL5 TACC2 TAF1A TANGO6 TASOR2 TBC1D5 TBK1 TBL1X TCIRG1 TCP1 TENT5B TEX19 TFAM TFAP4 TFB2M TGFBR3 THAP12 THAP7 THEM4 THNSL1 THRA THUMPD3 TIMM10 TIMM10B TIMM17A TIMM21 TIMM44 TIMM8A TIMMDC1 TKT TLR6 TMEM120B TMEM138 TMEM168 TMEM177 TMEM192 TMEM209 TMEM33 TMEM37 TMEM38B TMEM70 TMEM97 TMT1A TMT1B TMX2 TNC TNFAIP2 TNFRSF21 TNFRSF8 TNFSF9 TNPO1 TNRC6A TNS3 TOB1 TOMM40 TOMM6 TOP1 TOX2 TP53RK TPRA1 TPRN TRA2B TRERF1 TRHDE TRIM14 TRIM16 TRIM2 TRIM26 TRIM59 TRIP6 TRMT10C TRMT6 TRNT1 TRPM6 TRPV2 TSHZ1 TSN TSPAN18 TSR1 TTLL12 TXLNG TXN TXNRD1 TYW3 UBAC1 UBE2H UBL4A UMPS UNKL UQCC1 UQCC4 UQCRC2 UQCRFS1 URB2 USP13 USP24 USP28 UTP11 UTP14A UTP15 UTP18 UTP20 UTP4 VAPA VDR VKORC1L1 VMA12 VMA21 VWF WDR12 WDR3 WDR4 WDR43 WDR74 WDR75 WDR77 WNK1 XG XPO5 XPOT YARS1 YRDC YWHAG ZBTB11 ZBTB2 ZBTB47 ZC3H15 ZEB1 ZFAND5 ZFP36L1 ZFP36L2 ZFP91 ZMYND8 ZNF146 ZNF280C ZNF488 ZNF593 ZNF689 ZNF706 ZNRF3 ZSCAN25 ZSCAN31 ZZZ3
